Paper: PMC5364888
Gene lists read by software from the paper's tables and supplementary files (Rummagene). Names were converted to human gene symbols, whatever the organism studied; row order is not kept.

Column: mmr-15-02-0534.nxml--mRNA
Caption: HMGA1 also exhibited a negative correlation with another miR-26a precursor, hsa-miR-26a-2 (Fig. 1B and **Table III**)  Top 10 mRNAs exhibiting the highest negative correlations with the expression of hsa-miR-26a-1HMGA1SRSF3PRDX3COPS6TMEM222MCL1MAP2K2MATR3EIF5ACKS2
Genes (10): CKS2 PRDX3 MCL1 MAP2K2 SRSF3 HMGA1 TMEM222 EIF5A COPS6 MATR3
